Paper: PMC10951885
Gene lists read by software from the paper's tables and supplementary files (Rummagene). Names were converted to human gene symbols, whatever the organism studied; row order is not kept.

Column: JCMM-28-e18207-s001.docx-0-Name
Genes (7): GCLC, GPX4, HMOX1, IL6, NQO1, PTGS2, SLC7A11

Column: JCMM-28-e18207-s004.xlsx-Figure_5A-Supplementary_Table_2_1_Venn_analysis_of_potential_target_genes_for_4-OI_and_ferroptosis_risk_genes
Genes (390): ABCC5, ABHD12, ACADSB, ACO1, ACOT1, ACSF2, ACSL1, ACSL3, ACSL4, ACVR1B, ADAM23, ADAMTS13, ADIPOQ, AEBP2, AGPAT3, AGPS, AIFM2, AKR1C1, AKR1C2, AKR1C3, AKT1S1, ALDH3A2, ALOX12, ALOX12B, ALOX15, ALOX15B, ALOX5, ALOXE3, AMN, ANO6, AQP3, AQP5, AQP8, AR, ARF6, ASAH2, ATF2, ATF3, ATF4, ATG13, ATG16L1, ATG3, ATG4D, ATG5, ATG7, ATM, ATP5MC3, BACH1, BAP1, BCAT2, BECN1, BEX1, BID, BMAL1, BRD7, BRPF1, CA9, CAMKK2, CARS1, CAV1, CBS, CCDC6, CD44, CD82, CDC25A, CDCA3, CDH1, CDKN1A, CDKN2A, CDO1, CFL1, CGAS, CHAC1, CHMP1A, CHMP5, CHMP6, CHP1, CIRBP, CISD1, CISD2, CISD3, CLTRN, COPZ1, COX4I2, CP, CPEB1, CREB1, CREB3, CREB5, CS, CTSB, CYB5R1, CYBB, CYGB, CYP4F8, DAZAP1, DCAF7, DDR2, DECR1, DLD, DNAJB6, DPEP1, DPP4, DUOX1, DUOX2, ECH1, EGLN2, EGR1, ELAVL1, ELOVL5, EMC2, ENO3, ENPP2, EPAS1, ETV4, EZH2, FADS1, FADS2, FANCD2, FAR1, FBXW7, FGF21, FH, FNDC5, FOXO4, FTH1, FTL, FTMT, FURIN, FXN, FZD7, G6PD, GABARAPL1, GABARAPL2, GALNT14, GCH1, GCLC, GDF15, GJA1, GLRX5, GLS2, GOT1, GPAT4, GPX4, GRIA3, GSK3B, GSTM1, GSTZ1, HCAR1, HDDC3, HELLS, HIF1A, HILPDA, HMGB1, HMOX1, HRAS, HSF1, HSPA5, HSPB1, IDH1, IDH2, IDO1, IFNA1, IFNA10, IFNA13, IFNA14, IFNA16, IFNA17, IFNA2, IFNA21, IFNA4, IFNA5, IFNA6, IFNA7, IFNA8, IFNG, IL1B, IL6, INTS2, IREB2, ISCU, JUN, KDM3B, KDM4A, KDM5A, KIF20A, KLF2, KLHDC3, KMT2D, KRAS, LAMP2, LCE2C, LCN2, LGMN, LIFR, LIG3, LONP1, LPCAT3, LPIN1, LYRM1, MAP1LC3A, MAP3K11, MAP3K14, MAPK3, MAPK9, MAPKAP1, MARCHF5, MDM4, MEF2C, METTL14, MFN2, MGST1, MIB1, MIB2, MICU1, MIOX, MLLT1, MLST8, MMD, MPC1, MS4A15, MT1G, MTCH1, MTDH, MTF1, MTOR, MUC1, MYB, MYCN, NCOA3, NCOA4, NDRG1, NEDD4, NEDD4L, NF2, NFS1, NOS2, NOX1, NOX3, NOX4, NOX5, NQO1, NR1D1, NR1D2, NR5A2, NRAS, NT5DC2, NUPR1, OSBPL9, OTUB1, P4HB, PANX1, PANX2, PAQR3, PARK7, PARP1, PARP10, PARP11, PARP12, PARP14, PARP15, PARP16, PARP2, PARP3, PARP4, PARP6, PARP8, PARP9, PDK4, PDSS2, PEBP1, PEDS1, PEX10, PEX12, PEX2, PEX3, PEX6, PGD, PGRMC1, PHF21A, PHKG2, PIEZO1, PIK3CA, PIR, PLA2G6, PLIN2, PML, POM121L12, POR, PPARD, PPARG, PPP1R13L, PRDX1, PRDX6, PRKAA1, PRKAA2, PROK2, PROM2, PRR5, PTEN, PTPN18, PTPN6, QSOX1, RARRES2, RB1, RBMS1, RELA, RICTOR, RNF113A, RPL8, RPTOR, RRM2, SAT1, SCD, SCP2, SELENOI, SENP1, SESN2, SIAH2, SIRT1, SIRT3, SIRT6, SLC11A2, SLC16A1, SLC1A5, SLC25A28, SLC38A1, SLC39A14, SLC39A7, SLC3A2, SLC7A11, SMAD7, SMG9, SMPD1, SNCA, SNX4, SNX5, SOCS1, SOX2, SQSTM1, SRC, SREBF1, SREBF2, SRSF9, STAT3, STING1, STK11, SUV39H1, TAFAZZIN, TERT, TF, TFAM, TFAP2A, TFR2, TFRC, TGFB1, TGFBR1, TIMM9, TIMP1, TMBIM4, TMSB4X, TMSB4Y, TNFAIP3, TOR2A, TP53, TP63, TRIB2, TRIM21, TRIM26, TRIM46, TSC1, TTPA, TXN, TYRO3, ULK1, ULK2, USP11, USP35, USP7, VCP, VDAC2, VDR, WIPI1, WIPI2, WWTR1, YAP1, YTHDC2, YY1AP1, ZEB1, ZFP36

Column: JCMM-28-e18207-s004.xlsx-Figure_5A-Unnamed_1
Genes (184): ABL1, ACE, ACE2, ADAM10, ADAMTS4, ADORA2B, ADORA3, ADRB1, AKR1A1, AKR1B1, ALPL, ANPEP, AOC3, APEX1, AURKA, AURKB, BCL2, BLM, C5AR1, CA12, CA3, CAMK2D, CAPN1, CASP1, CASP6, CASP8, CCNB1, CCNB2, CCNB3, CCNE1, CCR1, CCR5, CDK1, CDK2, CDK5, CES1, CHEK2, CHKA, CHRM5, CHRNB4, CLK3, CLK4, CPA1, CPT2, CREBBP, CSNK2A1, CSNK2A2, CSNK2B, CTSA, CTSD, CTSL, CTSV, CXCR2, CYP2A6, CYP3A4, CYSLTR2, DAPK3, DCUN1D1, DHFR, DPP7, DPP8, DPP9, DRD2, DUSP22, EDNRA, EGLN1, EP300, EPHX1, EPHX2, ERAP2, FAAH, FABP1, FABP2, FFAR1, FFAR4, FGFR1, FPR1, FPR2, GGPS1, GLRA1, GPR17, GPR35, GPR55, GRIN1, GRK6, HAO1, HAO2, HDAC10, HIPK3, HPGDS, HSD17B10, HSP90AA1, ICAM1, ITGAL, ITGAV, ITGB2, ITK, KCNK9, KDM2A, KDM2B, KDM3A, KDM4C, KDM4D, KDR, KIT, KLF5, KLK7, KMO, LDHA, LGALS3, LNPEP, MAOA, MAP3K8, MC5R, MCL1, METAP1, MIF, MME, MMP1, MMP12, MMP13, MMP14, MMP2, MMP3, MMP7, MMP8, MMP9, NAMPT, NFKB1, NR1H4, NR1I2, NR2E3, NTRK3, NTSR1, NTSR2, P2RY12, PDE4B, PDE5A, PDGFRB, PFKFB3, PIK3CB, PIK3CD, PIK3R1, PIM1, PIM2, PIN1, PLA2G2A, PRKCD, PSMB9, PTGDR2, PTGER1, PTGER2, PTGER4, PTGS1, PTGS2, PTPN1, PTPN11, PTPN2, PTPRF, PYGL, PYGM, RHOA, RORB, RXFP1, S1PR2, S1PR3, S1PR4, S1PR5, SCN10A, SCN2A, SCN3A, SCN4A, SERPINE1, SLC16A3, SLC5A1, SLC6A5, SLC9A1, SORT1, STAT1, TDP1, TGFBR2, TOP1, TRIM24, WDR5

Column: JCMM-28-e18207-s004.xlsx-Figure_5A-Unnamed_2
Genes (25): ABCC1, AHCY, BRD2, BRD3, BRD4, BRDT, DHODH, EGFR, FABP4, FLT3, KDM5C, KDM6B, KEAP1, MAPK1, MAPK14, MAPK8, MDM2, NFE2L2, NR4A1, PPARA, PRKCA, SIRT2, SLC40A1, TBK1, TLR4

Column: JCMM-28-e18207-s004.xlsx-Figure_5B-Unnamed_0
Genes (21): ABCC1, BRD2, BRD3, BRD4, EGFR, FABP4, FLT3, KDM5C, KDM6B, KEAP1, MAPK1, MAPK14, MAPK8, MDM2, NFE2L2, NR4A1, PPARA, PRKCA, SIRT2, TBK1, TLR4

Column: JCMM-28-e18207-s004.xlsx-Figure_5_C-Supplementary_Table_2_3_MCODE_clustering_score_and_interaction_details
Genes (10): BRD2, BRD3, BRD4, KDM6B, KEAP1, MAPK1, MAPK14, NFE2L2, PRKCA, TLR4
